Gene lists read by software from the paper's tables and supplementary files (Rummagene). Names were converted to human gene symbols, whatever the organism studied; row order is not kept.

Genes (14): HEY2, ESM1, HEY1, NRP2, DLL4, APLN, NRP1, PLXND1, PDGFB, GAPDH, PLXNA2, EFNB2, OAZ1, ANGPT2
Column: emmm0007-1267.nxml--Gene
Caption: GAPDH and OAZ1 served as housekeeping genes for normalization. Primer sequences are listed in **Table 1**  Primer sequences for real-time PCR analysisAPLNreverse 5′-3′PDGFBESM1ANGPT2DLL4HEY1HEY2EFNB2GAPDHOAZ1NRP1NRP2PLXND1PLXNA2

Paper: PMC4604683
